Source: Rummagene, which extracts columns of genes from supplementary tables. Genes are given as human symbols even where the study used another organism, and not in the table's order.

Genes (28): ABCD1, ABCG1, CBS, CD36, CENPV, DMPK, EDN1, EFEMP2, FZD7, GPER1, H3C2, HGF, HSPD1, KDM6B, LDLRAD4, MYH1, NUPR1, PFN1, PLEC, RHOC, RIN3, SPAG5, SPINT2, SPTBN4, SYNPO2L, WBP2, WFIKKN1, WNK4
Column: NIHMS2045162-supplement-Supplementary_Table_2.xls-GO_MSC-MEMvsMSC-KSHVMEM_Short-Unnamed_79

Genes (27): APC2, ATP11C, BCL9L, CENPA, COL1A1, CYP26B1, EDN1, FES, FLNA, FSTL3, FXYD1, GSN, H1-5, H4C5, HLA-F, KCNH1, MYADM, NUPR1, PACSIN3, PI16, PKD1, PLEKHG2, RPS6KA3, SH3BP1, SORL1, SPEF1, ZACN
Column: NIHMS2045162-supplement-Supplementary_Table_2.xls-GO_MSC-MEMvsMSC-KSHVMEM_Short-Unnamed_80

Genes (26): ADAMTS16, ADM2, ASF1B, BAIAP2L2, BORCS6, CACNB4, CYP26B1, DCTN1, GAS6, GPER1, H2AX, IGSF1, ITGA8, JADE1, LMNA, MYH2, MYH3, MYO1C, NEDD9, P2RY2, PIK3CA, RBM38, SIRT6, SLC9A1, SYNPO2L, VAPA
Column: NIHMS2045162-supplement-Supplementary_Table_2.xls-GO_MSC-MEMvsMSC-KSHVMEM_Short-Unnamed_81

Genes (23): ADAMTS12, ADRA1D, ARV1, CASQ1, CD36, EHD2, FES, FLNA, GALR2, GSN, H3C1, H3C8, HJURP, MDK, MYOZ2, NEDD9, PDGFA, RYR1, SHANK3, SPINT2, SYNPO2, TNXB, VASP
Column: NIHMS2045162-supplement-Supplementary_Table_2.xls-GO_MSC-MEMvsMSC-KSHVMEM_Short-Unnamed_82

Genes (22): ARHGEF10L, ARHGEF2, ARID1A, BST1, CACNA1H, CHRNG, COL11A1, CREB3L1, CTDNEP1, DMPK, EFEMP2, H3C2, H3C6, HLA-F, KRT19, PKD1, PPP1R13L, RGMA, SH3BP1, TRIOBP, TRPV2, VASP
Column: NIHMS2045162-supplement-Supplementary_Table_2.xls-GO_MSC-MEMvsMSC-KSHVMEM_Short-Unnamed_83

Genes (22): ATN1, CD9, CELSR3, CHMP6, CORO2B, DAB2IP, EZR, H1-5, H3C14, H4C13, HCN2, ITGA11, KCNC1, MESP1, NEBL, PDE4D, PTGER4, RIN3, RRAS, SLC4A11, SLC9A1, UCN
Column: NIHMS2045162-supplement-Supplementary_Table_2.xls-GO_MSC-MEMvsMSC-KSHVMEM_Short-Unnamed_84

Genes (21): ADGRA2, ASF1B, BCL7B, BMP4, CEMIP, DBN1, EFEMP2, FAT2, GSN, KCNJ12, MYH9, MYOZ1, RHOC, SEMA3B, SH3BP1, SHANK3, SLC4A2, SMARCD3, STX1B, TCF21, UBE2K
Column: NIHMS2045162-supplement-Supplementary_Table_2.xls-GO_MSC-MEMvsMSC-KSHVMEM_Short-Unnamed_85

Genes (22): ACTA2, ARHGAP4, BHLHA15, BORCS6, EDN1, EML2, FZD2, GAS2L1, GATAD2A, H2BC14, H3C8, HCN2, ITGA8, KIAA1614, KRT8, MALT1, MNMIP1, NEURL1, P2RX1, PIN1, SCUBE3, TRPM2
Column: NIHMS2045162-supplement-Supplementary_Table_2.xls-GO_MSC-MEMvsMSC-KSHVMEM_Short-Unnamed_86

Genes (22): CACNB4, DMPK, DSP, EHD1, FES, FLNA, GSN, H3C6, H3C7, ITGA3, ITGA7, LOC102723475, MYO15A, NFATC2, PARD6B, RNH1, SH3BP1, SKA1, SMARCA4, SPTBN5, TNXB, WNT10B
Column: NIHMS2045162-supplement-Supplementary_Table_2.xls-GO_MSC-MEMvsMSC-KSHVMEM_Short-Unnamed_87

Genes (22): CD46, CELSR1, COMP, CRABP2, DACT1, DMPK, EP400, FSCN1, FUZ, GAS2L1, H3C14, H3C15, ITGA11, ITGA8, JPH2, LEF1, MAP1S, MYH9, PPP1R13L, RHPN2, SLC9A1, SOD3
Column: NIHMS2045162-supplement-Supplementary_Table_2.xls-GO_MSC-MEMvsMSC-KSHVMEM_Short-Unnamed_88

Genes (20): ACTA1, BCAM, CORO2B, CSRP1, CYP26B1, DES, EGR1, H2BC9, H4C3, HMCN1, KCNH1, KCNMB1, KLF2, LEF1, MAD2L2, NGF, SHANK1, SHANK3, TGFB1I1, VASP
Column: NIHMS2045162-supplement-Supplementary_Table_2.xls-GO_MSC-MEMvsMSC-KSHVMEM_Short-Unnamed_89

Genes (21): ARHGDIA, ATP2A3, BMP4, CASQ1, EGR1, GSN, H2BC14, H4C12, IQGAP3, ITGB4, KCNC1, KIF2C, LBX2, MAPK11, REM1, SH3BP1, SHANK1, SYNPO, VASP, WNT10B, WNT4
Column: NIHMS2045162-supplement-Supplementary_Table_2.xls-GO_MSC-MEMvsMSC-KSHVMEM_Short-Unnamed_90

Genes (20): ACTA1, ATP13A2, CASQ1, CDKN2B, CORO2B, DNMT3A, FCHSD1, FSCN2, GRIN2D, GRIN3B, H3C7, HSPB7, ITGA7, ITGA8, LOC102724560, RHPN1, RNH1, SYNPO, TAGLN, TLE5
Column: NIHMS2045162-supplement-Supplementary_Table_2.xls-GO_MSC-MEMvsMSC-KSHVMEM_Short-Unnamed_91

Genes (19): BRSK2, COL11A1, DES, FCHSD1, FXYD1, GSN, H3C15, ITGB2, JUP, KDM5C, LMOD1, MMRN2, NOG, NTF3, PEAK3, PLEC, RHPN2, SPEF1, UCN
Column: NIHMS2045162-supplement-Supplementary_Table_2.xls-GO_MSC-MEMvsMSC-KSHVMEM_Short-Unnamed_92

Genes (20): CACNA1H, CHAF1A, CHRD, COL16A1, ELN, FLNA, GALR2, H2BC9, LBX2, NOG, PFN1, PLK1, RIMS1, RYR1, SEMA3B, SPTBN5, SRC, TRPM2, VASP, WAS
Column: NIHMS2045162-supplement-Supplementary_Table_2.xls-GO_MSC-MEMvsMSC-KSHVMEM_Short-Unnamed_93

Genes (18): ARHGAP4, BST1, CACNA1H, COL5A3, CORO7, EFEMP2, ELN, FZD9, H4C15, KCNB1, MYADM, MYH3, NOG, PFN1, PFN4, RNH1, TGFB1I1, WNT10B
Column: NIHMS2045162-supplement-Supplementary_Table_2.xls-GO_MSC-MEMvsMSC-KSHVMEM_Short-Unnamed_94

Genes (17): BAIAP2L2, COL4A1, CYP26B1, GPR37L1, LIMS2, MESP1, MYADM, NFATC1, NIBAN2, P2RX1, RHPN1, RHPN2, RYR1, SORBS3, SPTBN2, SPTBN5, WFIKKN1
Column: NIHMS2045162-supplement-Supplementary_Table_2.xls-GO_MSC-MEMvsMSC-KSHVMEM_Short-Unnamed_95

Genes (17): ATP6V0C, BAIAP2L2, BMP4, CDC42EP5, CLIP3, CRABP2, ELN, FSTL3, GMFG, ITGA8, JUP, LOC102723475, MCRS1, P2RX1, SYNPO2, VASP, ZFPM2
Column: NIHMS2045162-supplement-Supplementary_Table_2.xls-GO_MSC-MEMvsMSC-KSHVMEM_Short-Unnamed_96

Genes (15): ARHGDIA, ARHGEF10L, CACNA1H, FSCN1, LOC102723475, MAPT, MMRN2, MYOZ1, MYOZ2, OXTR, P2RX5, PLEK, SPTBN5, SUV39H1, SYNPO2
Column: NIHMS2045162-supplement-Supplementary_Table_2.xls-GO_MSC-MEMvsMSC-KSHVMEM_Short-Unnamed_97

Genes (15): ELN, FLNA, GPER1, H3C11, INF2, JPH2, KCNMB1, KLF15, PTGER4, RGMA, RHPN1, SLC1A7, TNXB, WNK4, ZFPM2
Column: NIHMS2045162-supplement-Supplementary_Table_2.xls-GO_MSC-MEMvsMSC-KSHVMEM_Short-Unnamed_98

Genes (14): ADRA1D, ARHGEF10L, BRSK2, HCFC1, ILK, IQGAP3, MYOZ1, NEBL, NPPB, PEAK3, RHOC, RIMS3, SLC12A5, SORBS3
Column: NIHMS2045162-supplement-Supplementary_Table_2.xls-GO_MSC-MEMvsMSC-KSHVMEM_Short-Unnamed_99

Genes (15): CHRM3, DOT1L, DSP, EDN1, GMFG, GRIN3B, HEYL, ITGB4, JPH2, LMOD1, LRP5, MYL9, NGF, PTGER4, RTN4R
Column: NIHMS2045162-supplement-Supplementary_Table_2.xls-GO_MSC-MEMvsMSC-KSHVMEM_Short-Unnamed_100

Genes (14): ACTA2, BMP4, DCTN1, DVL1, FLNA, FXYD1, HEYL, INO80B, IQGAP3, MAPT, MYH9, RHOC, WAS, WNT10B
Column: NIHMS2045162-supplement-Supplementary_Table_2.xls-GO_MSC-MEMvsMSC-KSHVMEM_Short-Unnamed_101

Genes (13): ATP13A2, CDHR5, CHADL, KMT2D, LEF1, LIMD2, NPAS4, PFN4, SPTBN5, SYDE1, TNNT1, TRPM4, WNT10B
Column: NIHMS2045162-supplement-Supplementary_Table_2.xls-GO_MSC-MEMvsMSC-KSHVMEM_Short-Unnamed_102

Genes (10): ARHGEF2, BST1, FES, GRK6, LDB3, LMOD1, NOG, NTN1, SIRT7, SPTBN2
Column: NIHMS2045162-supplement-Supplementary_Table_2.xls-GO_MSC-MEMvsMSC-KSHVMEM_Short-Unnamed_103

Genes (9): ARHGEF2, CDC42EP5, CELSR1, H2BC7, LMOD1, MESP1, SLC9A1, SORBS3, WAS
Column: NIHMS2045162-supplement-Supplementary_Table_2.xls-GO_MSC-MEMvsMSC-KSHVMEM_Short-Unnamed_104

Genes (9): CACNB4, GMFG, PFN4, PLEK, SHANK1, SHANK3, SLC9A1, SMARCB1, ZFPM2
Column: NIHMS2045162-supplement-Supplementary_Table_2.xls-GO_MSC-MEMvsMSC-KSHVMEM_Short-Unnamed_105

Genes (9): CASQ1, ELN, FSCN1, H4C16, MICAL1, NOTCH4, SHANK3, SPTBN2, TGFB1
Column: NIHMS2045162-supplement-Supplementary_Table_2.xls-GO_MSC-MEMvsMSC-KSHVMEM_Short-Unnamed_106

Genes (9): CDC42EP5, COMP, DMPK, EML2, FLNA, KDM4B, KRT16, MSRB1, SRC
Column: NIHMS2045162-supplement-Supplementary_Table_2.xls-GO_MSC-MEMvsMSC-KSHVMEM_Short-Unnamed_107

Genes (8): BCL7B, CDC42EP5, COMP, HEYL, IQGAP3, PLEK, SH3BP1, TCF7L2
Column: NIHMS2045162-supplement-Supplementary_Table_2.xls-GO_MSC-MEMvsMSC-KSHVMEM_Short-Unnamed_108

Genes (8): ELN, H2BC11, KCNH1, LMOD1, MYO1C, NTN1, PLEK, STMN3
Column: NIHMS2045162-supplement-Supplementary_Table_2.xls-GO_MSC-MEMvsMSC-KSHVMEM_Short-Unnamed_109

Genes (9): ELN, MAP1S, MAPT, MCM2, MYH3, NXN, RGMA, WAS, ZYX
Column: NIHMS2045162-supplement-Supplementary_Table_2.xls-GO_MSC-MEMvsMSC-KSHVMEM_Short-Unnamed_110

Genes (8): ACTG2, BCL7A, CORO2B, EDN1, PDLIM1, PFN4, RYR1, SLC12A5
Column: NIHMS2045162-supplement-Supplementary_Table_2.xls-GO_MSC-MEMvsMSC-KSHVMEM_Short-Unnamed_111

Genes (7): BCAR1, OIP5, PRKAR1B, RTN4R, SPAG5, SPTBN2, WFIKKN1
Column: NIHMS2045162-supplement-Supplementary_Table_2.xls-GO_MSC-MEMvsMSC-KSHVMEM_Short-Unnamed_112

Genes (7): ACTA2, CACNA1H, CORO2B, GSN, P2RX1, PAX6, SLC29A1
Column: NIHMS2045162-supplement-Supplementary_Table_2.xls-GO_MSC-MEMvsMSC-KSHVMEM_Short-Unnamed_113

Genes (7): ACTN1, CDC42EP5, CENPW, KCNMB1, MESP1, SKI, TRPM2
Column: NIHMS2045162-supplement-Supplementary_Table_2.xls-GO_MSC-MEMvsMSC-KSHVMEM_Short-Unnamed_114

Genes (7): BARX1, GSN, H4C9, MAPT, MYOZ1, PLEK, RNH1
Column: NIHMS2045162-supplement-Supplementary_Table_2.xls-GO_MSC-MEMvsMSC-KSHVMEM_Short-Unnamed_115

Genes (7): BHLHA15, H3C13, JUP, NPPB, RFLNB, RHPN2, SHANK3
Column: NIHMS2045162-supplement-Supplementary_Table_2.xls-GO_MSC-MEMvsMSC-KSHVMEM_Short-Unnamed_116

Genes (7): BCL9L, CDHR5, ELN, H1-10, PKD1, RNH1, WNT10B
Column: NIHMS2045162-supplement-Supplementary_Table_2.xls-GO_MSC-MEMvsMSC-KSHVMEM_Short-Unnamed_117

Genes (5): CHRM3, GHRL, H2BC15, INSYN1, VASP
Column: NIHMS2045162-supplement-Supplementary_Table_2.xls-GO_MSC-MEMvsMSC-KSHVMEM_Short-Unnamed_118

Genes (5): ARHGDIA, NTN1, PLEKHA4, RHPN2, SRCAP
Column: NIHMS2045162-supplement-Supplementary_Table_2.xls-GO_MSC-MEMvsMSC-KSHVMEM_Short-Unnamed_119

Genes (119): ABTB3, ACP3, ADCY8, ADRA1A, ALDH3A1, ANK3, APOD, ATP5F1A, BANK1, BATF, CA2, CACNG7, CAMK2B, CCDC141, CCKAR, CCL7, CCND2, CCT6A, CD74, CHCHD7, CHI3L2, CHMP3, CLGN, CNIH3, COL22A1, COPRS, CPXM2, CTTNBP2, CXCL6, CXCL8, CYP19A1, DHX29, DIRAS3, DSCAM, EDNRB, ENPP1, EREG, F2RL1, F2RL2, F2RL3, FKBP1A, GAP43, GCNT3, GJB2, GLUL, GNG2, GRM5, HGF, HLA-DRB1, HPGD, HS3ST1, IDH1, IGF2BP1, IL13RA2, IL1B, IL1RAPL1, IL33, INSC, KCNJ2, KCNK3, KIT, KLRC2, KYNU, LRFN5, LRRC17, MAOB, MAP2, MEGF10, MGAT5B, MMP1, MRPS6, NCAM1, NDP, NES, NTNG1, NTRK2, NTSR1, OR2AE1, OR4F21, PEG10, PEX5L, PLAAT5, PLPP3, PLXNA4, PTPRZ1, RHOU, RNF128, RP1, RPP25, RRS1, SEMA3A, SEMA3E, SLC1A2, SLC6A15, SLCO4A1, SNCA, SORL1, SOX11, SOX17, SOX6, SPP1, SRPX, ST8SIA1, ST8SIA5, STMN2, TCF21, TGFBR2, THBD, THBS1, TMEFF2, TMEM35A, TNFRSF1B, TNFSF11, TRIL, TRPM8, VNN1, WNT16, WNT7B, XDH
Column: NIHMS2045162-supplement-Supplementary_Table_2.xls-GO_MSC-MEMvsMSC-KSHVMEM_Long-core_enrichment

Genes (171): ADCY8, ALDH1A1, ALPL, APOD, AREG, ASB9, ATP5F1A, ATP5MC1, AVPR1A, B3GNT5, B4GALT6, BAIAP2, BCL2A1, BMP2, CACNG7, CADM1, CAMK2B, CAPG, CBLN1, CCL13, CCL7, CCND2, CCT7, CD74, CD9, CHDH, CHRNA10, CHST1, CIITA, CLU, COLEC12, CRLF2, CTNNBIP1, CX3CL1, CXADR, CXCL6, CXCL8, CYP19A1, DAPK2, DHRS9, DKK2, DLGAP1, DLL4, DRD2, DSCAM, EDA, EDNRB, EIF2AK4, ENPP1, ESM1, EYA2, F2R, F2RL1, F2RL2, FAM20C, FBXO2, FDX2, FPR2, GABRA3, GABRA5, GAP43, GCNT3, GJB2, GPR26, GPR37, GPR4, GRIA1, GRM5, GSTM2, HGF, HLA-DPA1, HLA-DRA, HLA-DRB1, HS6ST3, IDO1, IGSF1, IL13RA2, IL17RD, IL1A, IL1B, IL1RAPL1, IL33, ITGA10, KCNK3, KCNN4, KDELR3, KLRC2, KLRC4, KRT19, LRFN5, LRRC17, MAN1C1, MAOB, MAPK15, MDH1, MIEF2, MMP1, MMP13, MMP8, MRPL36, MT1A, NCAM1, NDUFB10, NES, NPM1, NPTX1, NTRK2, NTSR1, OR1Q1, PCDH7, PECAM1, PF4, PIK3R3, PLA2G5, PLAT, PPARG, PPARGC1B, PRDM16, PREX1, PRKAR2B, PRMT6, PROM1, PTGER2, PTPN22, PTPRZ1, RAB38, RASSF10, RGCC, RGN, RNF144A, RP1, RPL22L1, RRP36, RRS1, SEMA3A, SEMA3E, SHANK1, SLCO4A1, SNAP25, SNCA, SORL1, SOX11, SOX17, SOX5, SOX6, SPINK13, SPP1, SRPX, ST8SIA1, ST8SIA5, SVIP, SYT1, SYT3, TAS2R31, TCF21, TGFBR2, THBD, THEM5, TMEFF2, TNFRSF11A, TNFRSF1B, TNFSF11, TOMM34, TRIL, TRPM8, UQCC5, VNN1, WNT16, WNT5A, WNT7B, XDH
Column: NIHMS2045162-supplement-Supplementary_Table_2.xls-GO_MSC-MEMvsMSC-KSHVMEM_Long-Unnamed_10

Genes (222): ABLIM3, ACE, ACP3, ADAMTS18, ADCY8, ADRB2, AKR1C3, AKR1C4, ALDH1A1, ANGPT1, APOA5, APOD, AREG, ATP5F1A, ATP5MC3, AZGP1, B4GALT6, BAIAP2, BATF, BCL2L1, BGLAP, BTC, C1QBP, CA2, CACNA2D4, CADM1, CAMK2B, CAPG, CBLN1, CCKAR, CCL13, CCL2, CCL3, CCL7, CCND2, CCT3, CD74, CD9, CDKN2A, CECR2, CHI3L1, CHST1, CIITA, CLIC2, CLU, CNIH3, CORO2B, COX17, CPEB1, CTNNBIP1, CX3CL1, CXCL8, CYP46A1, DHX29, DRD2, DSCAM, DUOX2, DUSP6, EDA, EDNRB, EFNA5, EIF4E3, EPHA4, EPHB2, EXOC7, EYA2, F2R, F2RL1, F2RL2, F2RL3, FABP5, FAM20C, FBXO2, FDXACB1, FOXP2, FPR2, FUT8, FXN, GABRA3, GALNT6, GAP43, GCNT3, GDF6, GGT5, GPAT3, GPR4, GPR68, GRIA1, GRIN2A, GRIP1, GRM5, GTF3C6, HAND2, HGF, HLA-DPA1, HLA-DRA, HLA-DRB1, HMOX1, HS3ST2, HSP90AA1, HSPE1, IDO1, IGF2BP1, IL13RA2, IL17RD, IL1A, IL1B, IL1RAPL1, IL33, ITGB2, ITGB6, KCNJ2, KCNK3, KLRC2, KLRC3, LRFN5, LRRK2, MALSU1, MAOA, MAOB, MAP2, MDH2, MERTK, MMP8, MPV17L, MRPL36, MRPL52, MT2A, MTSS1, NCAM1, NDUFS6, NETO2, NLGN4X, NOP10, NOX3, NPTX1, NRP1, NT5E, NTM, NTRK2, NTSR1, OR1Q1, OR4F21, PDK4, PEG10, PEX5L, PF4V1, PIK3R3, PKIA, PLA2G5, PLAT, PLCZ1, PLPP3, PPARG, PPP4R4, PRDM1, PREX1, PROM1, PTAFR, PTPN22, PTPRO, PTPRZ1, RAB38, RAB6B, RAB7B, RASAL3, RGCC, RHOU, RNF128, RNF144A, ROBO2, RORB, RP1, RRP36, RSPO2, SEMA3A, SEMA3D, SEMA3E, SERPINB2, SFRP1, SHH, SLC14A1, SLC1A3, SLC26A4, SLC4A8, SLC9A7, SLCO4A1, SNAP25, SNCA, SOX11, SOX5, SPP1, SRPX, ST8SIA1, STMN2, STMN3, SVIP, SYT3, SYT4, TBX5, TCEAL7, TCF21, TFAP2B, TGFBR2, THBD, TIMP4, TLR2, TMEFF2, TMEM106A, TNFRSF11A, TNFRSF1B, TNFSF11, TREML4, TRIL, TSLP, UTP3, VAV3, VNN1, WIF1, WNT16, WNT7B, ZFP36
Column: NIHMS2045162-supplement-Supplementary_Table_2.xls-GO_MSC-MEMvsMSC-KSHVMEM_Long-Unnamed_11

Genes (275): ABCG2, ACTG2, ACVRL1, ADAMTS14, ADAMTS18, ADCY8, ADORA1, ADRB2, AKR1C4, ALDH1A1, ALPL, ANGPT1, ANK1, AP1B1, APOA5, APOD, AQP7, AREG, ASB2, ASMT, ATP10B, ATP5MG, AVPR1A, B3GALT1, B3GAT3, B3GNT5, BATF, BCL2, BCL2A1, BGLAP, BMP2, BMP4, BTC, C1QL4, C1QTNF1, CA2, CACNG7, CADM1, CAMK2A, CAMK2B, CAMK2N1, CAPG, CARM1, CBLN1, CCKAR, CCL13, CCL2, CCL7, CCND1, CCT3, CCT4, CD74, CD9, CDH18, CDKN2A, CEBPA, CH25H, CIITA, CLEC1B, CLU, CNIH3, CNTNAP4, CORO2B, CRACD, CSF1, CTNNBIP1, CX3CL1, CXCL1, CYP19A1, CYP4F11, DCAF13, DCC, DGKG, DHRS9, DHX29, DIRAS3, DLAT, DLGAP1, DPEP1, DRD2, DSCAM, DUSP4, EDA, EDNRA, EDNRB, EFNA5, ENPP1, ENPP4, EPHB2, ETV1, F2R, F2RL1, F2RL2, F2RL3, FABP5, FAIM2, FAM20C, FBXO27, FDXACB1, FKBP1A, FMN1, FOXP2, FXN, GALNT9, GAP43, GCNT3, GDF10, GDF6, GFPT2, GIP, GJB2, GPNMB, GPR27, GPR4, GPR68, GPRASP3, GPX3, GRIA1, GRIN2A, GRM5, GSTO1, HAND2, HBEGF, HERC5, HLA-DRA, HLA-DRB5, HMOX1, HS6ST2, HS6ST3, HSD17B14, HSPD1, HSPH1, IDO1, IL13RA2, IL17RD, IL1A, IL1B, IL1RAPL1, IL33, IL4, IMP4, ITGA2, ITGB2, ITGB8, ITK, KCNJ2, KCNK2, KITLG, KLRC2, KLRC4, KLRK1, KRTAP4-9, LCP1, LGALS3, LRFN5, LRP4, LRRC17, LRRK2, MACROH2A1, MAOB, MAP2, MEGF10, MFSD1, MFSD2A, MMP13, MMP8, MPV17L, MRPL14, MRPL36, MRPL52, MSN, MT3, NDUFB10, NFU1, NPM1, OASL, OR10AD1, OR4F21, P2RY6, PAK1, PAX8, PDK4, PECAM1, PF4, PF4V1, PKIA, PLA2G1B, PLA2G5, PLAT, PLPPR4, PLXNA4, PPARG, PPARGC1B, PPFIA2, PREX1, PRLR, PTPRO, PTPRZ1, RAB27B, RAB38, RANBP3L, RASAL3, RASSF10, RGCC, RGMA, RHOU, RNF125, ROBO2, RORB, RP1, RPF2, RPP25, RSPO2, SEC22B, SELENOP, SEMA3A, SEMA3D, SEMA3E, SERPINB2, SFRP1, SHH, SIGLEC15, SLAIN1, SLCO4A1, SLITRK1, SLITRK4, SMOX, SNCA, SORL1, SOX11, SOX17, SOX6, SOX9, SPI1, SPP1, SPRY2, SRPX, STEAP2, STMN2, STMN3, STOX2, STX1B, SUCNR1, SVIP, SYK, SYT1, SYT3, SYT4, TAFA3, TAS2R10, TBX5, TFAP2B, TFEC, TGFBR2, TLL1, TLR2, TLR6, TMEFF2, TNFRSF11A, TNFRSF1B, TNFSF11, TPPP3, TREM2, TREML4, TRIL, TRMT2B, TRPM8, TYRO3, VAV3, VCP, VPS37D, WNT16, WNT5A, WT1, XRCC5
Column: NIHMS2045162-supplement-Supplementary_Table_2.xls-GO_MSC-MEMvsMSC-KSHVMEM_Long-Unnamed_12

Genes (296): ABCD2, ACE, ADAMTS18, ADAMTSL2, ADCY8, ADGRF4, AKR1C3, AKR1C4, ALDH1A1, ALOX15, ALPL, AMD1, ANGPT1, ANK3, ANO1, ANXA1, AP1S1, APOA5, APOD, AQP7B, AREG, ASB2, ATP2B4, ATP6V0D2, ATP9A, AVPR1A, BATF, BCAP29, BCL2, BCL2L1, BGLAP, BIRC3, BMP2, BMP4, BTC, BZW1, C1QBP, CA2, CACNA2D3, CADM1, CALM3, CAMK2N1, CAPG, CBLN1, CCL13, CCL2, CCL3, CCL7, CCND2, CCT4, CCT8, CD74, CD9, CDH10, CDH18, CDKN2A, CEBPA, CH25H, CHMP3, CIITA, CLDN11, CLEC12B, CORO2B, CRACD, CSF1, CTNNBIP1, CTSB, CTTNBP2, CUL4B, CX3CL1, CXCL1, CYP19A1, CYP1A1, CYP4F11, DCAF13, DGKB, DHRS2, DHRS9, DHX29, DIS3L, DKK2, DLL4, DRD2, DSCAM, DUOX2, DUSP6, ECSCR, EDA, EDNRA, EDNRB, EFNA5, EIF2B3, ENPP1, EPHA4, EPHB2, ERBB4, ERC2, ETV1, F2R, F2RL1, F2RL2, F2RL3, FABP5, FAIM2, FAM20C, FASLG, FBXO44, FGF12, FMN1, GABRA3, GABRB1, GABRB2, GALNT3, GALNT5, GALNT6, GDF10, GNG2, GPNMB, GPR27, GPR37, GPR4, GPR68, GRAMD4, GRIA1, GRIN2A, GRM5, GSTM4, GSTP1, GTF3A, HAND2, HBEGF, HLA-DPB1, HLA-DRA, HLA-DRB5, HMOX1, HPGD, HS3ST3A1, HS6ST2, HSP90AA1, HSP90AB1, HSPA5, HTR1F, IDO1, IL13RA2, IL17RD, IL1A, IL1B, IL1RAPL1, IL33, IL34, IRS1, ITGB1, ITGB6, ITK, KCNJ2, KCNN4, KLK7, KLRC2, KLRC3, KLRC4, KLRC4-KLRK1, KLRK1, LGR6, LIPG, LPAR1, LRFN5, LRRK2, LSP1, MAOB, MAP2, MAPK15, MDFI, MGAT4D, MGAT5, MGAT5B, MMP13, MMP17, MMP3, MMP8, MOXD1, MRPL14, MT3, MTSS1, NDUFAF2, NDUFS6, NDUFS8, NGFR, NKX2-2, NLGN4X, NPM3, NPTX1, NRP1, NRROS, NUBP1, OASL, OGDH, OR10AD1, OR4F17, OSBPL8, P2RY1, P2RY6, PAK1, PAK3, PARK7, PCDH7, PCDHAC2, PDIA5, PLA2G4A, PLA2G5, PLAT, PLCZ1, PLXNA4, PPARG, PPARGC1B, PPIF, PRELID1, PRKAR1A, PRLR, PROM1, PTAFR, PTGDR, PTPN22, PTPRZ1, RAB7B, RASAL3, RGCC, RGN, RGS2, RHOU, RIPK2, RNF180, ROBO2, ROBO4, RP1, RPF2, RTN4RL1, SDF2L1, SEMA3A, SEMA3D, SEMA3E, SERPINA1, SERPINB2, SFRP1, SH3GLB1, SHH, SHOX2, SLAIN1, SLC1A2, SLC9A7, SLCO4A1, SLITRK4, SMOC1, SNAP25, SNCA, SORL1, SOX11, SOX9, SPP1, SPP2, SPTA1, SRPX, ST3GAL5, STMN2, STMN3, STX1A, SUCNR1, SVIP, SYK, SYT4, TAS2R10, TBX5, TFAP2B, TGFA, TGFBR2, THBD, TIMP3, TLR2, TLR4, TMEM106A, TNFRSF11A, TNFRSF1B, TNFSF11, TNFSF4, TOMM34, TP63, TPPP3, TSR2, UTP3, VAV3, VCP, WNT16, WNT5A, WNT7B, WT1, WWTR1, ZBTB16
Column: NIHMS2045162-supplement-Supplementary_Table_2.xls-GO_MSC-MEMvsMSC-KSHVMEM_Long-Unnamed_13

Genes (322): ABCB4, ABCD2, ABLIM3, ACE, ADAMTS15, ADAMTS18, ADD2, ADORA1, ADRA1D, ADRB2, AKR1C2, AKR1C3, AKR1C4, ALPL, ANGPT1, APOD, AREG, ARF4, ATP6V0D2, ATP6V1A, ATP9A, AVPR1A, B3GNT5, B3GNT7, B4GALNT2, BDKRB1, BGLAP, BIRC3, BLOC1S2, BMP2, BMP4, C1QBP, C1QL4, CACNA2D3, CACNG7, CADM1, CAPG, CASP3, CBLN1, CCL13, CCL2, CCL3, CCL7, CCND2, CCT2, CCT8, CD177, CD180, CD74, CDH20, CDKN2A, CEBPA, CH25H, CHI3L1, CHL1, CLU, COLEC12, CORO2B, CPA3, CRHBP, CRTAM, CS, CSF1, CST2, CTNNBIP1, CTSB, CX3CL1, CXADR, CXCL5, CYP19A1, CYP1A1, CYP46A1, CYP4F11, DAPK2, DCDC2, DGKG, DHRS9, DISP3, DMBT1, DRAXIN, DRD2, DSCAM, E2F1, EDNRA, EDNRB, EFL1, EFNA5, EIF1AX, EIF2AK4, ELOVL6, ENPP1, EPGN, EPHA4, EPHB2, ERBB4, ERC2, EYA2, F2R, F2RL1, F2RL2, F2RL3, FABP4, FABP5, FBXO17, FBXO2, FGF1, FGF12, FKBP1A, FLT1, FMN1, FOXA2, FSCB, FYCO1, GALNT3, GALNT8, GALNT9, GAP43, GGT5, GIP, GLDC, GLRX3, GPER1, GPNMB, GPR37, GPR4, GPR65, GPR68, GPRASP3, GRIA1, GRIN2A, GRM5, GSTM5, HAND2, HLA-DOA, HLA-DPB1, HLA-DRB5, HMGA1, HMGA2, HMOX1, HNMT, HPGD, HS3ST3A1, HS6ST3, HSD11B1, HSP90AA1, HSPA4, HSPA5, HSPD1, IDO1, IL13RA2, IL17RD, IL1A, IL1B, IL1RAPL1, IL33, IL34, IL4, IMP4, ITGA2, ITGB2, KCNJ2, KCNN4, KDELR3, KITLG, KLRC3, KLRC4, KLRC4-KLRK1, KLRK1, LAPTM5, LIPG, LPAR1, LRP4, LRRK2, MAOA, MAOB, MAP2, MCHR1, MGP, MMP3, MMP8, MPC2, MPHOSPH6, MPV17L, MRPL12, NCAM1, NDUFB10, NDUFB2, NDUFS8, NEFL, NGFR, NKX2-2, NLGN4X, NPTX1, NRP1, OPRL1, OR10AD1, PAK1, PAK1IP1, PAX8, PCDH15, PDE1B, PDK4, PGR, PHEX, PKM, PLA2G10, PLA2G3, PLA2G4A, PLA2G5, PLAT, PLAU, PLAUR, PLIN3, PLXNA4, PNP, PPARG, PPARGC1B, PPIF, PRELID1, PREX1, PRKAR1B, PRKAR2B, PRMT1, PRNP, PROM1, PRRX1, PTAFR, PTGER4, PTK2, PTN, PTPN22, RAB7B, RAC2, RANBP3L, RANGAP1, RASAL3, RASIP1, RBPJ, RELN, RFPL4A, RFX5, RGCC, RGN, RHOU, RNF144A, RNF180, ROBO2, RORB, RP1, RPP25, RRS1, RSPO2, SCN2A, SCNN1B, SCNN1G, SEMA3A, SEMA3D, SEMA3E, SERPINA1, SERPINB2, SFRP1, SHANK1, SHH, SLAIN1, SLC24A4, SLC4A8, SLC7A8, SLCO2B1, SLITRK1, SLITRK2, SLITRK4, SMOC1, SMOX, SNAP25, SNCA, SNU13, SNX9, SOX11, SOX5, SOX9, SPACA3, SPI1, SPP1, SPP2, SPTA1, SRD5A2, SRI, SRPX, ST8SIA2, STMN2, SUCNR1, SYT1, SYT3, SYT4, SYT7, TAS2R5, TBX2, TCF21, TGFA, TGFBR2, TLR2, TMEM119, TNFRSF11A, TNFRSF1B, TNFSF11, TREM2, TRMT2B, TSLP, TSPAN6, UCHL1, UNC5D, VAT1, VAV3, VPS4A, WDR43, WNT16, WNT5A, WNT7B, WT1, XG, YWHAE, ZBTB16
Column: NIHMS2045162-supplement-Supplementary_Table_2.xls-GO_MSC-MEMvsMSC-KSHVMEM_Long-Unnamed_14

Genes (339): AADAC, ABCB4, ABCC8, ABCD2, ABHD2, ABI3, ACACA, ACE, ACOT7, ADAMTS16, ADAMTS18, ADD2, ADGRF4, ADORA1, ADRA1A, AJAP1, AKR1C3, AKR1C4, ALDH2, ALOX15, ANGPT1, ANO1, ANXA1, AP3D1, APBA1, APOD, AQP5, ATP5MG, ATP6V0E2, AVPR1A, B3GALNT1, B3GNT5, B4GALT6, BATF, BCL2, BCL2A1, BGLAP, BMP2, BMP4, BOP1, C1QBP, C1QTNF1, CA2, CACNG7, CADM1, CAMK2A, CAMK2B, CAMK2N1, CAV1, CBLN1, CCL13, CCL2, CCL3, CCL7, CCND1, CCT2, CCT5, CD177, CD74, CD9, CHMP2B, CIAO2A, CIITA, CLEC12B, CLNS1A, CLTRN, CLU, CORO2B, CPN2, CRHBP, CRTAM, CSF1, CSRP3, CTNNA2, CTNNBIP1, CUL4B, CX3CL1, CXADR, CXCL1, CXCL5, CYP19A1, DCAF13, DHRS2, DHRS9, DNLZ, DPH3, DRD2, DUOX2, DUSP6, ECSCR, EDNRA, EDNRB, EFNA5, EIF2B3, EIF5AL1, ELOVL6, ENPP1, EPGN, EPHA4, EPHB2, ERC2, F2R, F2RL1, F2RL2, F2RL3, FABP5, FAIM2, FAM20C, FASLG, FCMR, FDXACB1, FMN1, FXN, GABRA5, GALNT14, GAP43, GCK, GDAP1, GDF10, GNG2, GPNMB, GPR37, GPR4, GPR65, GPR68, GPRASP3, GRIA1, GRIN2A, GRIP1, GRM5, GSTM1, GUCY1B1, HARS1, HLA-DOA, HLA-DQA2, HLA-DRB5, HMGA2, HMOX1, HPGD, HS3ST2, HS6ST3, HSD17B10, HSP90AA1, HSPE1, ID1, IDH3A, IDO1, IKBIP, IKBKB, IL11, IL13RA2, IL17RD, IL1A, IL1B, IL1RAPL1, IL33, IL34, INSYN2B, IQGAP2, ITGA2, ITGAX, ITGB1, ITGB2, ITK, KCNJ15, KCNK3, KCNN4, KDELR2, KITLG, KLRC2, KLRC3, KLRC4, KLRC4-KLRK1, KLRK1, LAMP2, LIF, LMNA, LPAR1, LPAR3, LRP4, LRP8, LRRK2, MAN1A1, MAP2, MAP4K4, MDFIC, MDGA1, MEGF10, MGAT5, MGAT5B, MKKS, MMP10, MMP13, MMP3, MMP8, MT1X, MT3, MYOC, NDUFAF8, NDUFS5, NDUFS6, NETO2, NFIB, NGFR, NKX2-2, NLGN4X, NOP14, NPM3, NPTX1, NR0B1, NR4A2, NRP1, NRROS, NT5C1B, NXNL2, OR2AG2, OR4F17, P2RY6, PAK3, PDE1B, PDIA4, PDK4, PF4, PHEX, PKIB, PLA2G1B, PLA2G3, PLA2G4A, PLA2G5, PLA2G7, PLA2R1, PLAT, PLAU, PLPP2, PLXNA4, PPARG, PPARGC1B, PPP1R9A, PREX1, PRKAR1A, PRKAR2B, PRLR, PRNP, PTAFR, PTGDR, PTGER3, PTHLH, PTN, PTPN22, PTPRO, PTPRT, PTPRZ1, RAB38, RAB7B, RANBP3L, RASIP1, RFPL4AL1, RGCC, RGN, RHOJ, RNF125, RNF144A, ROBO2, RORB, RSPO2, RYR2, SCG2, SCN2A, SCNN1B, SECTM1, SEMA3A, SEMA3D, SEMA3E, SERPINA1, SH2D1B, SHH, SHOX2, SIGLEC15, SLAIN1, SLC25A22, SLC44A1, SLITRK1, SLITRK2, SNAP25, SNCA, SNCB, SNX3, SOD1, SORL1, SOX11, SOX6, SOX9, SPI1, SPP2, SPRY2, SPTA1, SRD5A2, SRPX, STMN3, STXBP5L, SVIL, SYK, SYT1, SYT3, SYT4, SYT7, TAFA3, TAS2R5, TBX3, TBX5, TBXAS1, TCF21, TFAP2B, TGFBR2, TIMP1, TLL1, TLR2, TLR4, TLR6, TMEM119, TNC, TNFRSF11A, TNFRSF1B, TNFSF10, TNFSF11, TREM2, TRIB2, TRMT112, TSR2, TYR, UCHL1, VAV3, VCP, WNT5A, WNT7B, WWTR1, XRCC5, XYLT2, ZBTB16
Column: NIHMS2045162-supplement-Supplementary_Table_2.xls-GO_MSC-MEMvsMSC-KSHVMEM_Long-Unnamed_15

Genes (361): ABCB1, ABCD2, ABI3, ACO1, ACP3, ADAMTS16, ADAMTS18, ADD2, ADORA1, ADRA1A, ADRB2, AKR1B1, AKR1C4, AKT1, ALDH1A1, ALDH2, ALDH3A2, ALPL, ANGPT1, ANK1, ANO1, ANXA1, APOA5, APP, AREG, ATP6V0A4, ATP8A1, ATP8A2, AVPR1A, B3GAT3, B3GNT7, BATF, BATF2, BCL2L1, BCR, BGLAP, BMP2, BMP4, BOLA3, BOP1, BZW2, C1QTNF1, CA2, CACNG7, CADM1, CALM1, CAMK2B, CBLN1, CCL13, CCL2, CCL3, CCL7, CCND1, CCT5, CD44, CD74, CD83, CD8A, CD9, CDH10, CDH18, CDKN2A, CEBPA, CECR2, CHDH, CHI3L1, CHMP5, CLTRN, CLU, COA3, COL24A1, COLEC12, CORO2B, CPNE3, CRHBP, CRTAM, CSF1, CSRP3, CTHRC1, CTNNBIP1, CTNND2, CTTNBP2, CX3CL1, CXADR, CXCL1, CYCS, CYP19A1, CYP1A1, DCC, DHRS2, DHRS9, DLGAP1, DNAJA1, DNER, DRD2, DUOX2, DUSP6, EDA, EDNRA, EDNRB, EFNA5, EGR3, EIF5A, EIF6, ELMO1, ENPP1, EPHA4, EPHB2, ERLEC1, ERRFI1, ETV1, EXTL2, EYA2, F2R, F2RL1, F2RL3, FABP3, FABP5, FAIM2, FAM20C, FASLG, FBXO2, FBXO6, FGD3, FLT1, FMN1, FOXA2, FPR2, FURIN, GALNT3, GALNT5, GALNT6, GALNT8, GAP43, GAS7, GDF5, GDF6, GNAI2, GPR20, GPR37, GPR4, GPR65, GPR68, GRIN2A, GRM5, GSTP1, HLA-DMB, HLA-DOA, HLA-DPB1, HLA-DQA2, HMGA1, HPGD, HS6ST3, HSPA8, HSPD1, HSPH1, HYAL2, ID1, IDO1, IL13RA2, IL1A, IL1B, IL33, IL34, IL4R, IRAK2, ITGA2, ITGB2, ITK, KCNN4, KDELR1, KITLG, KLK7, KLRC2, KLRC3, KLRC4, KLRC4-KLRK1, KLRG1, KLRK1, LCP1, LIF, LPAR1, LPXN, LRP4, LRRK2, MALSU1, MAOA, MAP2, MAP4K4, MCHR1, MDFI, MDGA1, MERTK, MGAT2, MGP, MICOS10, MMP10, MMP14, MMP16, MMP3, MMP8, MPC2, MPHOSPH6, MPV17L, MRPL12, MTAP, NDUFS8, NDUFV3, NEFL, NHP2, NKX2-2, NKX6-1, NLGN4X, NLRP3, NPC1, NR0B1, NR4A2, NRP1, OAS3, OPCML, OR2AG2, OR4F17, OR4F29, OSTN, PAK3, PARP1, PCDH11X, PCDH17, PDE1B, PDK4, PF4, PHKA1, PLA2G10, PLA2G1B, PLA2G3, PLA2G4A, PLA2G5, PLA2G7, PLA2R1, PLAU, PLXNA4, PPARG, PPARGC1B, PPIF, PRDM4, PRELID1, PREX1, PRKAR2B, PROM1, PRRX1, PRSS3, PTAFR, PTGER2, PTPN22, PTPRU, PTRH2, RAB27B, RAB7A, RAET1E, RANBP3L, RANGRF, RARG, RASAL3, RASIP1, RDX, RELN, RFPL4A, RFX5, RGCC, RGS2, RHOU, RIGI, RNF180, RPS16, RPS4X, RSAD2, RSPO2, RTN4RL1, SCARB2, SCG2, SCN4B, SDK1, SECTM1, SEMA3A, SEMA3D, SEMA3E, SEMA6D, SERPINB2, SFRP1, SH2B3, SH2D1B, SH3BP1, SH3TC2, SHANK1, SHH, SLC24A4, SLC4A8, SLITRK1, SLITRK4, SNAP25, SNCA, SNU13, SOX11, SOX9, SPATC1L, SPI1, SPOCK3, SPP1, SPRY2, SPTA1, SRI, ST8SIA2, STMN2, STRA6, STUB1, STXBP5L, SVIP, SWAP70, SYK, SYT1, SYT4, TAFA3, TAS2R5, TBXAS1, TCF21, TCP1, TFPI2, TGFBR2, TLR2, TLR6, TMEM119, TMEM25, TMEM35A, TMEM98, TNFAIP3, TNFRSF11A, TNFRSF1B, TNFSF11, TNFSF4, TOMM34, TP63, TREM1, TSLP, TSR3, TUBB4A, TYR, UNC13C, UTP18, VAV3, VCP, VTCN1, WNT16, WNT2, WNT5A, WNT7B, WT1, XDH, XG, XRCC6, ZNF365, ZNF658
Column: NIHMS2045162-supplement-Supplementary_Table_2.xls-GO_MSC-MEMvsMSC-KSHVMEM_Long-Unnamed_16

Genes (368): ABCB4, ABCC8, ABHD2, ACP3, ADAMTS16, ADAMTS18, ADAMTSL2, ADD2, ADGRG1, ADRA1A, ADRA1D, ADRB2, AJAP1, AKR1C1, AKR1C3, ANGPT1, APP, AREG, ARHGEF3, ASB2, ATP9A, AVPR1A, AWAT2, B3GALNT1, B3GALT1, B3GNT7, BAIAP2, BATF, BCL2A1, BCL2L1, BCL2L10, BCL2L2, BEST2, BGLAP, BMP2, BMP4, BTC, C1QTNF1, CA7, CACNG7, CADM2, CAMK2B, CAMK2N1, CBLN1, CCL13, CCL2, CCL3, CCL7, CCRL2, CCT5, CD83, CD9, CDKN2A, CEBPA, CH25H, CHCHD4, CHCHD6, CHI3L1, CHMP4B, CLDN11, CLEC12B, CLTRN, CLU, CNGA3, COLEC12, CORO2B, CPT1A, CRACD, CRHBP, CRTAM, CSF1, CST2, CTNNBIP1, CTNND2, CTSK, CTSL, CX3CL1, CXCL1, CXCL14, CYP19A1, CYP4F11, CYSLTR2, CYTH4, DAPK2, DCC, DCDC2, DENR, DKC1, DNER, DPP4, DRD2, DUOX2, EDA, EDNRA, EDNRB, EFNA5, EIF2AK4, EIF6, EIPR1, ELMO1, ENPP1, EPHA4, EPHB2, ERBB4, ERC2, ERCC1, ERGIC2, ETV1, EYA2, F2R, F2RL1, F2RL2, F2RL3, FABP3, FABP5, FAIM2, FAM20C, FASLG, FKBP1A, FMN1, FOSL1, FPR2, GABRA5, GABRB1, GALNT6, GALNT9, GDF10, GDF6, GIP, GNG2, GPR20, GPR4, GPR68, GPRASP3, GRAMD4, GRIN2A, GRM5, GSTM2, GSTO1, HAND2, HARS1, HLA-DMA, HLA-DMB, HLA-DOA, HLA-DQA2, HMOX1, HPGD, HS3ST3A1, HS3ST3B1, HSCB, HSP90AB1, HSPA5, HSPA8, HSPD1, HTR1F, HVCN1, ID1, IDH1, IDO1, IFNA1, IGF2BP1, IL1A, IL1B, IL1RAPL1, IL21R, IL33, IL34, IL6R, INSYN2B, IRS1, ITGA2, ITGA3, ITGA5, ITGB2, KCNJ15, KCNK2, KCNN4, KITLG, KLRC2, KLRC3, KLRC4, KLRC4-KLRK1, KLRK1, KRTCAP2, LAPTM5, LGR6, LIPG, LPAR3, LPXN, LRP4, LRP8, LRRK2, LTBR, MAOA, MAP1A, MAP2, MCTP2, MDFI, MDK, MEGF10, MFHAS1, MFSD2A, MLLT11, MMP13, MOXD1, MPO, MRPS12, MT1E, MT3, MTSS1, MYO3B, MYPN, NDUFB10, NDUFB2, NDUFV2, NET1, NFIB, NIP7, NKX6-1, NLGN4Y, NMB, NNT, NPM1, NPTX2, NR0B1, NR4A2, NRP1, NTM, NUDT14, OAS1, OR4F17, OR4F5, OXCT1, PAK3, PARP1, PAX8, PCYT1B, PDCL3, PDIA5, PDK4, PDPN, PF4, PITRM1, PLA2G10, PLA2G3, PLA2G4A, PLA2G5, PLA2G7, PLAT, PLAU, PLAUR, PLPPR4, PLXNA4, PPARG, PPIL1, PPP1R9A, PRDM16, PREX1, PREX2, PRKAR1B, PRKAR2B, PRNP, PRRX1, PRTFDC1, PSMG1, PTAFR, PTGER4, PTK2, PTPN22, PTPRO, PTPRT, PTPRU, RAB1B, RAB7B, RAC2, RAET1E, RANBP3L, RASAL3, RFPL4AL1, RGMA, RGS2, RNF125, ROBO2, RORB, RRP36, RRS1, RSPO2, RXFP1, SCG2, SCN1B, SCN4B, SCNN1B, SDF2L1, SELENOT, SEMA3A, SEMA3D, SEMA3E, SEMA7A, SERPINB2, SFRP1, SGCE, SH3BP1, SHH, SLAIN1, SLC24A4, SLC25A6, SLC27A6, SLC4A10, SLC5A3, SLCO2B1, SLITRK2, SLITRK4, SMOC1, SNAP25, SNCA, SOCS5, SORL1, SOX11, SOX9, SPACA3, SPI1, SPP1, SPRY2, SPTA1, STARD8, STMN2, STXBP5L, SUCNR1, SVIL, SVIP, SYK, SYT7, SYTL5, TAFA3, TAS2R14, TBX5, TCP1, TFAP2B, TGFA, TGFBR2, TLL1, TLR1, TLR2, TLR6, TMEM100, TNFRSF11A, TNFRSF1B, TNFRSF21, TNFSF11, TREM2, TRIB2, TRMT112, TRMT2B, TSLP, TSR2, TXN, TYR, UCHL1, UFD1, UTP20, VAV3, WDR43, WNT2, WNT5A, WNT7B, WNT9A, XG, ZBTB16
Column: NIHMS2045162-supplement-Supplementary_Table_2.xls-GO_MSC-MEMvsMSC-KSHVMEM_Long-Unnamed_17

Paper: PMC12068558 (part 6 of 19)
